Paper: PMC8261165 (part 1 of 6)
Source: Rummagene, which extracts columns of genes from supplementary tables. Genes are given as human symbols even where the study used another organism, and not in the table's order.

Column: mmc4.xlsx-Module_gene_list-V1
Caption: (Table S2) and used to identify transcriptional modules significantly associated with vaccination (Figure 4; **Table S3**)  Table S3. Module descriptions and results of machine learningSheet 1 contains genes associated with each immune module used in this study. Sheet 2 contains genes predicted to be associated with clinical response based on analysis using all modules or only modules DE at p>0.05. Remaining sheets provide lists of the significantly enriched modules for each cohort at each time point and /or dose
Genes (468): AAK1, ABCB10, ABCG2, ACKR3, ACLY, ACTA2, ACTN1, ADAM28, ADAMTSL2, ADCY1, ADGRL2, ADM2, ADORA2A, ADORA2B, ADPRH, AHCTF1, ALDH3A2, AMD1, AMOTL2, ANKMY2, ANKRD40CL, ANKRD44, ANXA1, ANXA11, APOBEC3F, ARFGAP1, ARFIP1, ARHGAP4, ARHGEF12, ARHGEF3, ARNT, ASPA, ATF5, ATP5F1C, ATP5MF, ATP5MJ, B3GNT5, B3GNT8, BANP, BCAP31, BCL2L1, BCL6, BIRC3, BNIP3, BPI, BPIFA1, BRCA1, BSPRY, BTN2A1, BUB1B, C4orf33, CAND1, CAPN7, CAVIN3, CBX1, CCL2, CCL5, CCNA2, CCNB1, CCNB2, CCT8, CD1D, CD1E, CD28, CD37, CD38, CD52, CD53, CD74, CD84, CDC42SE1, CDH11, CDK6, CDKN2B, CDKN2C, CEBPB, CEPT1, CES2, CFH, CHCHD3, CLCC1, CLEC10A, CLEC2B, CLK3, COL10A1, CPNE8, CR1, CR2, CREBZF, CRYBB2, CSF2RB, CSNK1G3, CTLA4, CTPS1, CTSH, CXADR, CXCL1, CXCL3, CXXC5, CYSLTR1, DAGLB, DAPK1, DDX55, DEPP1, DGKA, DGKZ, DHCR24, DHX9, DNAJA3, DNAJC27, DRC2, DUS2, DUSP22, DUSP6, E2F2, E2F7, EGR2, EIF3B, EIF3H, ELANE, EMILIN2, ENPEP, EPB41L3, EPHB1, EPHB2, EPRS1, ERMN, ERRFI1, ETFA, ETV1, F2R, FAAP24, FAM117B, FANCI, FAXDC2, FBH1, FCER1G, FCGR1A, FCMR, FGR, FHL3, FKBP14, FKBP8, FLT3LG, FMO3, FOXA2, FXYD2, FXYD3, FXYD6, FYB1, G0S2, G3BP2, GAB3, GABPA, GALNT14, GET1, GJA1, GK, GNAI3, GNS, GOLGA3, GP9, GPR18, GPR65, GREB1, GSTA5, GTF2E1, H2AC17, HACE1, HAPLN3, HBE1, HDAC2, HDAC4, HEMGN, HFE, HIF1A, HIVEP1, HLA-DMA, HLA-DPB1, HLA-DRA, HMBS, HMGCS2, HOXB3, HOXB9, HSPA6, HTN1, HVCN1, ICOSLG, IFIH1, IL11RA, IL17A, IL1RN, IL2RA, IL6R, IL7R, ILF3, INPP5D, IQCB1, ITCH, ITGA9, ITGAX, ITGB2, ITGB3, KDM6A, KIR2DL3, KIR2DS4, KLF12, KLF13, KLHL3, KLHL36, KLRB1, KLRC3, KLRD1, LAMA3, LAMC1, LBH, LCN2, LCP1, LGR4, LHCGR, LIMS1, LIN7A, LLPH, LMBR1L, LOXL1, LOXL2, LPCAT2, LRP2, LRRC19, LTBR, LUC7L3, LY6E, LYSMD2, MACROH2A2, MAD2L1, MAGEA12, MAP2K4, MAP3K10, MAP3K8, MAP4K1, MARVELD1, MBOAT7, MBTPS1, MEA1, MEF2C, MIER3, MORC3, MRPL9, MSANTD3, MT1X, MTMR11, MTRF1, MTRFR, MYADM, MYH10, NAP1L4, NCF2, NCKAP1L, NDUFA6, NDUFA7, NDUFA9, NECTIN2, NEK7, NELFCD, NLRP3, NOA1, NPDC1, NPL, NR3C2, NTF3, NUCB1, NUP88, ODC1, OR7C2, ORM1, OSTM1, P4HA2, PAK2, PAN2, PANK3, PCNA, PCTP, PCYOX1, PDE6B, PDGFA, PDGFRA, PDGFRB, PDHX, PDLIM7, PHTF2, PI16, PI4K2B, PLCB1, PLEKHF2, PLK2, PLPP2, POLA2, POLQ, POLR1D, POLR2J3, POU2AF1, POU4F2, PPIE, PPP1CC, PPP1R15A, PPP2R1A, PRDM16, PREPL, PRKCH, PROK2, PROS1, PTGS2, PTK2, PTOV1, PTX3, QKI, RAB33A, RABEP1, RAD21, RAP1A, RARA, RASIP1, RASSF1, RBBP8, RBCK1, RBM7, RFC4, RFESD, RGS1, RIGI, RIPOR1, RMND5A, RNASE3, RNF213, RPGR, RPL19, RPL23A, RPL26, RSU1, S100Z, S1PR3, SAC3D1, SAMHD1, SBNO2, SCAI, SCARF1, SELL, SEMA6B, SEPHS2, SERINC2, SERPINA1, SFN, SFRP2, SH3BGRL3, SIRPG, SIRT1, SLBP, SLC10A2, SLC16A6, SLC19A2, SLC22A11, SLC25A20, SLC30A7, SLC37A3, SLC38A1, SLC40A1, SLC45A4, SLC4A1, SLC5A8, SLC66A2, SLC7A7, SLITRK6, SLPI, SMAD7, SMC1A, SMC6, SMG7, SNAI3, SNRPE, SNX14, SNX15, SNX17, SOD1, SP110, SP3, SP4, SPATA13, SPG21, SRGAP2, SSNA1, SSPN, STAP1, STIL, STX1A, SULT4A1, SUPT5H, SVIL, TAF9, TAGAP, TAP1, TAT, TBC1D8, TBCK, TCF4, TFDP1, TFRC, TGFB1, TGFBR1, TGFBR3, TGIF2, THEMIS2, TIMM22, TLE5, TMC4, TMED6, TMEM176A, TMEM52B, TMEM94, TMPRSS3, TNFAIP3, TNFSF13, TNFSF14, TNNT1, TOP6BL, TPCN2, TPX2, TRA2A, TREML4, TRERF1, TRIM14, TRIM15, TRIM31, TRMT11, TSN, TSPAN14, TUBB, TUBB6, TXNDC5, TYMS, UBASH3A, UBE2E3, UBE3C, UBL4A, UIMC1, UPF3A, UQCRC2, UVSSA, VAMP5, VDR, VPS51, WASHC4, WDR75, XK, YTHDC1, ZBTB48, ZC3HAV1, ZDHHC17, ZFP36, ZHX2, ZMAT3, ZMYM2, ZNF200, ZNF318, ZNF397, ZNF451, ZNF585B, ZNF623, ZNF773

Column: mmc4.xlsx-Module_gene_list-V2
Genes (496): A2M, ABCC4, ACOT4, ACTN1, ADCK2, ADD3, ADGRD2, ADGRE1, ADPRS, AGL, AGRN, AHCTF1, AKAP7, ALCAM, ALDH3B1, ALG8, ALPK2, AMER2, AMMECR1, ANAPC1, ANKH, ANKHD1, ANKRD9, ANTXR2, ANXA3, AOC1, AP3M1, AP5M1, ARAP2, ARAP3, ARHGAP21, ARHGAP24, ARL2, ARPC1A, ARSG, ASIC1, ASNS, ATG4C, ATIC, ATP1A1, ATP2A3, ATP5MK, AVL9, AVPR1A, B3GALT4, B3GNT5, BAG4, BASP1, BBOX1, BCKDK, BCL2L1, BET1, BEX3, BLK, BLTP1, BMP4, BOLA3, BPI, BUB1B, BUB3, C2, C3AR1, C5orf15, CAND1, CAPN2, CARHSP1, CCDC34, CCL1, CCL2, CCL4, CCNA2, CCNB1, CCNB2, CCNL2, CCNT2, CCR9, CCRL2, CD1B, CD1D, CD1E, CD24, CD244, CD28, CD4, CD40LG, CD52, CD53, CD7, CD79A, CDC20, CDC25A, CDH17, CDKN2B, CDX1, CEP55, CFAP161, CFH, CFI, CGAS, CHMP1B, CHST15, CKS1B, CLCN3, CMTM8, COL8A1, COLQ, COX5A, COXFA4, CPNE8, CRISPLD2, CSHL1, CTSB, CUTA, CX3CR1, CXCL2, CYP1B1, CYP4F3, CYREN, DCN, DELE1, DENND6A, DENND6B, DESI1, DLST, DMAC2L, DMD, DNAJC9, DOCK11, DPF3, DRAM1, DTL, DUSP6, DYRK1A, ECT2, EFHB, EFHC2, EGR3, EHMT2, EIF3J, EIF5A, ELANE, ELAVL3, ENPEP, EPB41L5, EPHA1, EPM2AIP1, EXOC1, F3, F8A1, FAAP100, FABP1, FAHD1, FAM53B, FASTKD3, FBXO31, FCER1G, FCMR, FECH, FEM1A, FGL2, FHL2, FNTA, FPR1, FRAT1, FRG1, FRMD3, FXYD2, FYCO1, FZD1, G0S2, GALK2, GALNT14, GARRE1, GASK1B, GHR, GINS2, GK5, GMDS, GNAQ, GPR15, GPS1, GREM1, GTPBP6, H1-0, H2AC18, HACE1, HBEGF, HCAR2, HCFC1R1, HDAC2, HECA, HEMGN, HEPH, HESX1, HHLA2, HLA-DPB1, HNMT, HNRNPA1, HNRNPDL, HOPX, HOXB2, HOXB6, HOXB9, HOXC10, HPCAL4, IARS1, IDO1, IER5, IFIH1, IFIT1, IGF1, IKBIP, IL10RA, IL23A, IL2RA, IL2RB, IRAG1, IRF5, IRF7, ITGB2, ITGB3, ITGB4, ITGB5, ITK, ITM2C, ITSN2, JAM3, JAML, JMJD1C, JUNB, KCNE3, KCNE4, KCNG2, KCTD12, KDM3A, KIR2DS5, KLF9, KLRB1, KMT5B, KRT72, KYNU, LAIR2, LAMC1, LANCL1, LBR, LCK, LIF, LILRB4, LMTK3, LNPEP, LPCAT1, LRP1, LRP8, LRRC19, LRRC42, LTF, LY6G6D, LYL1, MALT1, MAN1B1, MAP3K8, MAP4K1, MED16, MED24, MGST1, MLF2, MMP9, MPV17, MTMR3, MTREX, MTSS1, MUC3B, MYCL, MYEOV, MYH10, MYH11, NAPA, NAV1, NCBP2, NCF4, NCKAP1L, NDE1, NDUFA3, NDUFA5, NDUFAB1, NDUFB7, NDUFB9, NEK7, NFIA, NFKBIA, NKIRAS1, NKTR, NLGN1, NLRP12, NME1, NMRK2, NPPA, NPTN, NRBP1, NTPCR, OBSL1, OGDH, OR7E24, P2RX4, PACS1, PAQR4, PCDH9, PCNA, PDCD10, PDCL3, PDE4B, PDGFD, PDGFRA, PDGFRB, PDLIM7, PFDN5, PHIP, PHTF2, PIM2, PIN4, PIP4P1, PIWIL4, PLCB2, PLK1, PLK2, PLPP3, PLSCR4, PNKP, PODN, POLA1, POLR1E, POLR2I, PPIL4, PPP1R16B, PPP2R1A, PPP2R2B, PRKAB2, PRKCH, PSMA1, PSMD6, PSME2, PTGDR, PTK2, PTPN7, PTPRCAP, R3HCC1L, RAC2, RALA, RALGAPB, RAN, RARA, RASGRP1, RASGRP2, RASGRP3, RASGRP4, RBBP8, REV1, RFC3, RFC5, RFFL, RHAG, RIGI, RNASE4, RNF17, RP2, RP9, RPAIN, RPL37A, RPS27A, RPS6KA2, SACK1A, SAMD13, SBNO1, SC5D, SCYL3, SDK2, SEC23A, SELENOP, SFI1, SFRP2, SFRP4, SH2D3C, SIGIRR, SIK1, SIRPA, SIRT1, SLAMF7, SLBP, SLC11A1, SLC16A3, SLC28A1, SLC39A9, SLC3A1, SLC40A1, SLC7A11, SLC7A7, SLFN5, SLK, SMC1A, SMCHD1, SMG6, SNRPD3, SNX13, SP110, SP140, SP3, SPDEF, SPDL1, SPECC1L, SPI1, SPINT1, SPN, SPRED1, SPTA1, STIM1, STIMATE, STK11, STMN1, STX11, STX12, SULF2, SVIL, SYK, SYNE3, TAAR2, TAP1, TARS3, TAT, TCF15, TCF4, TCF7, TCHP, TCL1A, TDRD9, TGFB1, THBS2, THEMIS, TIMP2, TIMP3, TIMP4, TJP3, TKTL1, TLE1, TLE5, TLR10, TM2D2, TMEM123, TMEM181, TMEM200A, TMEM273, TMSB4Y, TMTC1, TNC, TNFAIP8, TNFRSF17, TNFSF11, TNFSF13, TNFSF13B, TNRC6B, TOR1B, TRAF1, TRAFD1, TRIM14, TRIM27, TSPAN2, TTC14, TTC17, TTF1, TXK, UBE2Q2, UBE2T, UFM1, UGT2A3, USP12, USP24, USP32, USP42, UXT, VMP1, VPS33B, VPS41, VWF, WASL, WBP1L, WFS1, XCL1, XPO1, YTHDC1, YY1AP1, ZDHHC17, ZNF14, ZNF234, ZNF264, ZNF395, ZNF423, ZNF521

Column: mmc4.xlsx-Module_gene_list-V3
Genes (503): ABCA7, ABCG2, ABHD17A, ABR, ACIN1, ACSS1, ACTG2, ACTRT1, ADAT1, ADCYAP1, ADD3, ADGRE3, ADGRG1, ADNP, ADORA2A, AFF3, AFTPH, AGTRAP, AHSP, AKR1C3, ALAD, ALOX12, ALPK2, AMER2, AMOTL2, ANKDD1A, ANTXR1, AP5M1, APBB3, APOBEC3A, APOBEC3C, APOL1, APP, AQP1, ARAP1, ARAP3, ARFGEF1, ARRDC3, ASF1B, ASGR1, ASIC5, ATAD5, ATOSA, ATP2B4, AURKAIP1, AXIN2, BCL11A, BEX1, BIK, BIRC3, BLTP1, BLZF1, BMP2, BMP4, BUB1B, CACNA2D3, CAMK1, CAMK4, CARD11, CBR3, CCDC167, CCDC22, CCL20, CCL4, CCL5, CCL7, CCN1, CCNA2, CCNB1, CCR2, CCT2, CCT6A, CD163, CD1B, CD1C, CD1E, CD247, CD28, CD36, CD40, CD40LG, CD44, CD72, CD74, CD83, CD96, CD99, CDC7, CDH17, CDH23, CDK19, CDKN2AIP, CDX1, CEBPA, CENPF, CENPM, CEP192, CEP350, CEP55, CFI, CIRBP, CITED2, CKS2, CLDN17, CLK1, CLN5, CNN1, COL11A1, COPS8, COQ5, COX5A, COX5B, COX6A1, CPNE5, CPSF2, CRABP2, CRHR1, CSF2RA, CTR9, CTTN, CUBN, CXCL2, CXCL5, CYP1B1, CYP3A4, CYP4A11, DAAM2, DCPH1, DDOST, DDX24, DEPDC1, DHX58, DLD, DLG4, DNAJC9, DOCK5, DPYSL3, DTX3, E2F2, EFEMP1, EHF, EIF2A, EIF2B3, EIF3K, EIF4EBP3, EIF5, ELAPOR1, ELAVL3, EMC6, EPB41L3, ERBIN, ERMP1, ETS1, ETV3, EVX1, EXO1, EXOSC3, F2R, FAM153A, FAM43A, FCER1G, FCHSD2, FCN1, FCRL3, FERRY3, FEZ1, FGD3, FGFRL1, FKBP1A, FN1, FNBP4, FOS, FOSB, FOXG1, FPR2, FUT4, G0S2, GADD45B, GALNT14, GALNT7, GAS6, GASK1B, GET3, GFI1, GFI1B, GM2A, GMPPA, GNAQ, GRAMD1A, GREM1, GRIK3, GSPT1, GUCY2C, GZMB, H1-10, H3C4, HAUS3, HEXD, HHEX, HLA-DPB1, HLA-DRA, HMGN2, HNF4G, HNRNPLL, HOXB2, HOXB3, HOXB6, HOXB7, HSD17B11, HSD3B7, HSPA6, HSPE1, IFI27, IFNA8, IL10, IL10RA, IL12RB1, IL12RB2, IL23A, IL4R, IL6, IMPG2, INPP5D, INSYN2A, IRAG1, IRF4, IRF7, ITGA4, ITGB6, ITK, JAML, JUNB, KBTBD11, KCNE4, KCTD14, KIAA2013, KIF1B, KIR2DS2, KLF12, KLHL22, KLRD1, L3MBTL3, LAG3, LAMA4, LAMB1, LCK, LEF1, LGALS12, LIF, LILRB2, LIME1, LIMS1, LPXN, LRRK2, LSM12, LTBP3, LTF, LY6G6F, LYZ, MAD2L1BP, MAFB, MAML3, MATK, MAZ, MEA1, MEF2C, MELK, METTL25B, MGLL, MINDY1, MIX23, MPO, MRFAP1, MRM3, MRPL33, MSLN, MTHFD1, MTMR4, MUC13, MYO1G, NAMPT, NASP, NAT8, NCAPG2, NCK2, NCOA4, NDUFA2, NEDD4, NELL2, NEXN, NFATC1, NFATC3, NFYA, NGRN, NLGN1, NME1, NMT2, NPEPL1, NPEPPS, NPTN, NR2C1, NRXN3, NTF3, NUP133, NUP54, NUP62, OAS1, OBSL1, OGDH, OLR1, OR2A42, OR2B2, OSBPL1A, P2RX5, PAICS, PANK3, PAQR8, PARM1, PARP14, PCLAF, PDGFRA, PDLIM7, PEA15, PFDN4, PGAP3, PGAP6, PGD, PHC2, PIK3CD, PIKFYVE, PLGLB2, PLK1, PLK4, PLPP5, PLSCR1, PMF1, POFUT4, POLR1F, POLR3C, PPIA, PRDX5, PRMT1, PROS1, PRRG4, PRUNE2, PSAP, PSMB10, PSMD14, PTGER2, PTGS1, PTK2, PTPN12, RAB26, RAB37, RAC2, RACGAP1, RAD51AP1, RAD51C, RANGAP1, RASGRP1, RASGRP4, RASSF4, RAX2, RCN2, RFC4, RFC5, RGL1, RMI2, RNF11, RNF111, RNF216, RNF38, RNPEP, RPIA, RPL39, RPLP1, RPS4X, RPS6KB1, RRBP1, RSL1D1, RUBCN, RUVBL1, RYK, SAXO6, SEC23A, SEC24B, SEH1L, SELENBP1, SEMA6A, SERPING1, SH3GL1, SHTN1, SIRPB1, SIRPG, SIX4, SLC25A44, SLC2A11, SLC3A1, SLC44A1, SLC5A4, SLC71A2, SLX4IP, SMC3, SNF8, SNRPD1, SOCS2, SOS2, SPAST, SPINT1, SPRTN, SPTAN1, SRP9, SSNA1, ST18, ST3GAL1, STAT4, STK32B, STMN1, STRN3, STX5, STXBP2, SYF2, SYK, TAF12, TAGAP, TALDO1, TANGO2, TAPBPL, TBC1D3F, TBC1D7, TBXAS1, TCF4, TESK1, TFEC, TGFB1, TGFB2, TGFBR3, TGM3, THEMIS, TIGIT, TIMMDC1, TIMP1, TIMP2, TJP3, TLN1, TLR1, TLR5, TLR7, TM9SF3, TMC6, TMEM160, TMEM170A, TMEM45A, TMPO, TNFRSF1B, TRIM21, TRPT1, TSNAX, TSPAN13, TSPAN31, TTLL9, TUBB3, TUG1, TWIST1, UBA3, UBASH3A, UBE2E3, UBE2M, UCHL5, UFSP2, UGT2A3, URGCP, USF1, USP1, UTY, VCL, VCPKMT, VPS4B, VSNL1, VSTM1, WASF2, WASF3, WASHC1, WDR82, WLS, WWTR1, XRN1, YBEY, YTHDF1, YWHAH, ZC3H12D, ZMYM1, ZNF185, ZNF205, ZNF30, ZNF326, ZNF398, ZNF562, ZNF589, ZSCAN26, ZWINT, ZYG11B, ZZZ3

Column: mmc4.xlsx-Module_gene_list-V4
Genes (514): ABHD17B, ABHD17C, ACIN1, ACOT1, ACOT7, ACOX2, ACTG2, ACTN4, ADCY7, ADD3, AEBP2, AFG2B, AGL, AKT1, ALAD, ALDH7A1, ALDOA, ALOX12, ALPK2, AMY1B, ANGPT1, ANKFY1, AQP1, ARAP1, ARF1, ARHGAP45, ARHGEF1, ARL14EP, ASGR2, ATG16L1, ATP1B1, ATP1B3, ATXN2, AXIN2, BATF, BCL11B, BICRAL, BIRC2, BIRC5, BMI1, BPIFA1, BRCA2, BTF3, BTG2, BTLA, BUB1, BUB1B, C1orf198, C3AR1, CA2, CACNA2D4, CAMK2D, CAMKK2, CARD10, CARD11, CAV1, CAVIN2, CCDC80, CCL19, CCL3, CCL4, CCL5, CCL7, CCNC, CCNE1, CCR1, CCR6, CCT2, CCT3, CD14, CD1A, CD1B, CD1C, CD2, CD247, CD33, CD3G, CD48, CD6, CD72, CD83, CD96, CDH23, CDK12, CDKN2C, CDX1, CDX2, CEACAM8, CEBPE, CEBPZ, CENPE, CENPW, CEP55, CFB, CHUK, CLDND1, CLEC7A, CLPX, CMC2, CMTM4, CMTR2, COMTD1, COPE, COXFA4L3, CREBBP, CROT, CSF2RA, CTSB, CTSE, CX3CR1, CYP1B1, DACH1, DBNDD2, DCPH1, DDB1, DDX39B, DEK, DENND2D, DGCR2, DIABLO, DIMT1, DIPK2A, DLG4, DMD, DNAH12, DNAJB12, DNAJB2, DOCK2, DOCK5, DPYD, DPYSL2, DSP, DTL, E2F1, EBF1, ECM2, EEA1, EHD3, EHF, EHMT2, EIF2AK2, EIF2AK4, EIF4G1, EIF5A2, ELAVL3, ELF2, ELOB, ENG, ENO1, EPHA2, EPHB1, EPPIN, ERBB4, ERBIN, ESCO2, EXOC4, FAAP20, FAM50B, FBN1, FBXW7, FCER2, FCGR2B, FCGR3A, FLNB, FLRT2, FN1, FOS, FOXP1, FPR1, FPR3, FRZB, FSCN1, FXYD5, FYB1, FYN, G6PD, GAB1, GAB2, GATA2, GCLM, GDAP1, GDI1, GHR, GIMAP2, GJB2, GNAZ, GNG10, GP1BA, GP1BB, GPR171, GPR18, GPR19, GPX2, GTF2H1, GTPBP4, H2AX, HACD3, HCAR3, HDAC2, HEATR3, HIBCH, HLA-C, HLA-DOB, HMGB2, HNF4A, HNF4G, HNRNPLL, HOXA11, HOXA7, HOXB2, HOXB3, HOXB6, HOXB7, HPRT1, HS2ST1, HSPA6, IFIT2, IFIT3, IFNA2, IFNG, IGF1, IL1B, IL23A, IL40, IL4I1, INKA1, ITGA2B, ITGB2, ITGB4, ITGB7, JAG1, JUN, JUNB, KAT8, KCNC3, KCNJ16, KCTD15, KHDC4, KIAA0586, KIF14, KIF15, KIF26A, KIF2C, KIR2DS3, KLF10, KLF5, KLHL2, KMO, KREMEN1, LAG3, LAMC1, LAMC2, LILRB2, LLGL2, LMOD1, LPXN, LRCH3, LRCH4, LSM3, LST1, LTBP2, MAD2L1, MAGED2, MAP3K2, MBOAT2, MBTPS1, MCTP1, MCUR1, MED22, MED23, MED29, MEPCE, METTL5, MFSD11, MID1IP1, MLLT11, MMP19, MS4A6A, MS4A7, MSMO1, MTHFD2, MTUS1, MYLIP, MYLK, NAA15, NAA30, NABP1, NADK, NAT10, NCF4, NCKAP1, NCOR2, NDUFA3, NDUFB4, NDUFB7, NEIL3, NELL2, NFIX, NFKBIA, NKG7, NOC3L, NOL6, NOVA1, NOX1, NPY5R, NR1H2, NR4A1, NR4A2, NRAS, NRM, NSD1, NUDC, NUDCD3, NUDT18, NUP107, NUP133, NUP37, NUP42, NUP54, OLFM1, OLFM4, OR7E24, ORC4, P2RY8, PALLD, PARP3, PARP9, PAXX, PDCD1LG2, PDE3B, PDE6D, PDE7A, PDGFC, PGAM1, PHB2, PHOSPHO2, PIEZO1, PIGA, PIK3IP1, PIKFYVE, PKIG, PKN1, PKP4, PLAAT4, PLAU, PLAUR, PLEKHF2, PLK1, PLSCR1, PNKD, POF1B, POLB, POLE2, POLRMT, POU2F1, PPM1M, PPP6R2, PRDM8, PRIM2, PRKCA, PRKCD, PRKD2, PRODH2, PROK2, PSAP, PSMA6, PTBP2, PTH2R, PTK2, PUS7, PXK, QDPR, RAB28, RAD51D, RAD54L, RAP1A, RAP2C, RASGRP1, RASGRP4, RBM15, RBX1, RCC1, RFC1, RFC3, RFC4, RFC5, RFESD, RGCC, RGPD1, RHOH, RHOQ, RIC8B, RIPK2, RORA, RPL13A, RPL23, RPL3L, RPS6KB1, RRAS, RRM1, RRM2, RUBCNL, RUNX2, RUVBL2, SEC63, SERPING1, SFRP4, SGK1, SH2D1A, SH2D1B, SHCBP1, SIDT1, SIK1, SIPA1L3, SIX5, SLC13A1, SLC15A2, SLC18B1, SLC19A2, SLC24A2, SLC25A13, SLC25A46, SLC31A2, SLC40A1, SLC7A11, SLX4IP, SMIM14, SNAP23, SNAPC1, SNX13, SOCS2, SOD2, SORCS3, SOX15, SPAST, SPDL1, SPECC1L, SPG7, SPI1, SPSB3, SRPK2, SRRM2, SSBP1, STAB1, STBD1, STK38, STXBP5, SUCO, SUMF1, SYNRG, TARP, TAT, TBC1D3H, TBCD, TBXAS1, TDP1, TENT4B, TFEC, TFIP11, TIAM1, TIMMDC1, TIMP1, TJP2, TM2D3, TM4SF1, TM4SF5, TMEM14C, TMEM165, TMEM39B, TNC, TNFAIP6, TNFSF14, TNFSF8, TNS1, TP53BP2, TPD52, TRAT1, TREM1, TRIM25, TSPAN13, TXK, TYK2, TYROBP, UBA52, UBALD2, UBE2M, UBQLN1, UGT2A3, UQCR10, UQCRB, USP1, USP47, VAV1, VCAN, VNN2, WDFY4, WDR59, WNK1, WWTR1, XIAP, XK, YIPF1, ZBP1, ZC3H10, ZDHHC11, ZDHHC19, ZEB2, ZFYVE19, ZNF296, ZNF365, ZNF69, ZNF776, ZNF780A, ZWINT

Column: mmc4.xlsx-Module_gene_list-V5
Genes (510): ABCF2, ABRAXAS2, ACAP2, ACVR1B, ACVR1C, ADCY9, ADGRG1, ADGRL1, ADRA1D, AFDN, AGL, AGPAT5, AGXT2, AKAP7, AKIP1, AKT1, AMN1, ANKH, ANKRD34C, ANKS6, ANP32E, ANXA2, ANXA2R, AP3B1, APOBEC3A, APTX, ARMCX6, ARRB2, ASCL2, ATF1, ATP11B, ATP2B4, ATP2C1, ATP5MF, BANK1, BBS2, BCAS4, BCL11A, BCL2L13, BGN, BIRC3, BIRC5, BPGM, BPI, BRINP1, BTBD6, BTG2, C1QC, C3, C3AR1, C5AR1, CACNA1F, CALD1, CAMK2D, CAPN11, CASP1, CASP2, CASP8AP2, CBFA2T3, CCAR1, CCL18, CCL3L1, CCL4, CCL5, CCM2, CCNB2, CCNE2, CCNG1, CCNJL, CCR5, CCR7, CCT3, CD1A, CD2, CD36, CD37, CD3D, CD3G, CD4, CD5, CD58, CD68, CD72, CD83, CD96, CDC6, CDKN1B, CDKN1C, CDKN3, CDX1, CEACAM6, CENPA, CENPC, CENPT, CEP85L, CETN3, CFD, CHRDL1, CHUK, CIDEC, CIITA, CLK3, CMPK2, COIL, COL3A1, COL4A5, COL5A1, COL8A2, COP1, COPS5, CORO1A, COX7B, CPEB3, CPNE1, CR1, CRTAM, CRY1, CSF1R, CSNK2A2, CTSD, CUBN, CX3CR1, CXCL2, CYP4F12, DAP, DEAF1, DEF6, DENND1C, DENND2D, DEPDC1, DEPDC1B, DHRSX, DICER1, DMD, DNASE1L3, DNMT1, DPP9, DPYS, DRAM1, DRC9, E2F2, ECM1, EEF1G, EGR2, EGR3, EMC3, ENG, EPHA3, EPPIN, ETFB, F2R, FABP7, FAH, FAM135A, FAM170B, FAM193A, FAP, FBN1, FBXO5, FBXO7, FCER1A, FCGR2B, FDFT1, FOS, FOXC1, FRS3, FRZB, FSTL1, FUCA1, FYN, FYTTD1, GAB1, GAGE1, GAR1, GEMIN2, GET3, GHRL, GID4, GMDS, GMPPB, GNG12, GOLPH3L, GPBAR1, GPR183, GRHL2, GRID2, GRINA, GSTM3, GTF2H1, GTF2I, H1-10, H2AC20, H2BC17, HAL, HASPIN, HAUS1, HBA2, HBZ, HCLS1, HESX1, HIF1A, HIRIP3, HLA-B, HLA-DMB, HLA-DRA, HMGN4, HNF4A, HNF4G, HOXA10, HOXB4, HOXB6, HOXB7, HOXB9, HOXD10, ICAM1, IDH1, IDH2, IDS, IFI30, IFI35, IFI6, IFITM2, IFNA7, IFNG, IGSF6, IKBKE, IL23A, IL2RG, IL6, ILRUN, IMPG2, INHBA, INTS14, ITK, ITM2A, JSRP1, JUP, KANSL1, KCND1, KCNK5, KDM5D, KHDRBS1, KIF15, KIR2DL2, KIR2DS1, KIR2DS2, KLF1, KLRC1, KMT2C, KMT5A, L1TD1, LAG3, LAMA4, LAMA5, LAT2, LCOR, LCP1, LILRB1, LPAR2, LPCAT2, LRRC25, LSM5, LSS, LY9, MAD2L1BP, MAP2K5, MAP3K8, MAPK14, MASTL, MCRS1, MED16, MEF2C, MELK, MGAM, MIB2, MISP, MKS1, MMP12, MPL, MR1, MRGPRF, MRPL28, MRPS30, MSH2, MTF1, MXRA5, MYBPH, MYO1A, MYOM1, NAA16, NDUFA8, NDUFB10, NDUFB11, NDUFB3, NECAB2, NFKBIA, NFKBID, NINJ1, NOC3L, NOMO1, NOP56, NRG1, NUAK1, NUP107, NUP133, NUP160, NUP37, NUP62, NUP93, OAS3, OSBPL1A, OXTR, P2RX1, PAG1, PAK1, PCDH7, PCDHGB6, PCLAF, PCM1, PCSK6, PCTP, PDGFRB, PEG3, PFKFB2, PGAM4, PGM2L1, PGM5, PHF19, PI4KA, PIK3C2A, PIK3CD, PKD2L1, PKIA, PKN1, PKP3, PLAU, PLAUR, PLCG2, PLEKHF2, PLK1, PLPP3, POLR2A, POMZP3, PPP2R1A, PPP3CC, PRKCD, PRKCE, PROK2, PRP4K, PRRC1, PRRC2A, PRTN3, PSD, PSD3, PSMA2, PSMB5, PSME1, PTGER2, PUF60, PURG, PYHIN1, PYROXD2, RAB11FIP1, RABL6, RALGPS2, RASA2, RASSF7, RELCH, RFC2, RFC4, RGL1, RHOH, RHOT1, RNF126, RNF186, RPA4, RPN1, RPS6KA5, RRM1, RSAD2, RTN1, RTRAF, RUBCNL, RUNDC3B, S100P, S1PR1, S1PR3, SACK1A, SCD, SELP, SEMA5B, SESN3, SGF29, SGTB, SH2D1A, SH2D2A, SIPA1L1, SIRPA, SKA1, SKP2, SLA2, SLC14A1, SLC25A20, SLC28A1, SLC2A2, SLC2A3, SLC35E1, SLC41A1, SLC4A1, SLC7A1, SLC7A5, SLC7A7, SLC7A8, SMAD1, SMC4, SMPDL3A, SNRPB, SORL1, SOS2, SP3, SPARCL1, SPRING1, SPTB, SRP19, SRP68, SRP9, SRSF9, SSBP3, STAG2, STARD3NL, STAT1, SUCLA2, SUPT6H, SUV39H1, SVBP, SVIL, SYTL2, TANC1, TBCB, TBX21, TC2N, TCF12, TCF15, TCF7, TCF7L2, TCHP, TCTN1, TEK, TES, TFAP2A, TFF3, THBS2, THOC7, TIAM1, TIMMDC1, TLE4, TLK1, TLN1, TLR6, TM6SF1, TMCC1, TMEFF2, TMEM107, TMEM200A, TMOD2, TNF, TNFAIP3, TNFAIP6, TNFRSF17, TNFSF13B, TNIP1, TOMM20, TPM1, TRA, TRAF3IP2, TRAPPC12, TRAT1, TRIM10, TRIM24, TRIM69, TSC22D4, TUBB3, TYROBP, UBL5, UGT2B15, USP11, USP9Y, VASH1, VAT1, VCL, VDR, VIL1, VPREB3, WDSUB1, WWC3, XCL1, XKR3, XPO6, YJU2, ZBP1, ZDHHC8, ZFP3, ZMYND11, ZNF134, ZNF189, ZNF23, ZNF234, ZNF532, ZNF688, ZP3

Column: mmc4.xlsx-Module_gene_list-V6
Genes (516): AASDH, ABI3BP, ACOX1, ACTG2, ACTMAP, ADARB1, ADCY4, ADCY8, ADCYAP1, ADGRE1, ADGRL4, ADNP, ADRB2, AEBP1, AEBP2, AKIRIN2, ALG6, ALG8, ALYREF, AMBP, ANLN, AP1S2, AP2M1, APBB1, ARHGAP11A, ARHGAP15, ARHGEF4, ARPC2, ARRB1, ASCL2, ATP1B2, ATP5PF, ATP8B4, AZIN1, B4GALT4, BBOX1, BCCIP, BCL11B, BHMT2, BIN2, BMI1, BMX, BORCS6, BPGM, C12orf57, C1QBP, C1QC, C5AR1, CA14, CA2, CALML4, CALU, CAMK1D, CAMK4, CASP3, CASP8AP2, CAST, CCDC18, CCDC181, CCL3L3, CCL5, CCL8, CCR1, CCR2, CCT7, CCT8L2, CD1A, CD24, CD247, CD27, CD28, CD300LG, CD320, CD33, CD37, CD68, CD86, CDC25A, CDC25C, CDC42, CDC7, CDCA7, CDCA7L, CDH1, CDK1, CDKN1A, CDX2, CEL, CELSR1, CENPC, CENPK, CEP120, CERK, CFD, CHD8, CHL1, CHMP5, CHST13, CIITA, CLEC4E, CLGN, CLK4, CLRN3, CMPK1, COA6, COL1A2, COL3A1, COL5A2, COMMD10, COPS5, CORO1A, COX15, COX6A1, COX7C, CPOX, CRNKL1, CSF1R, CSF3, CTSB, CTSZ, CXCR5, CXCR6, CYC1, CYP2J2, DAAM2, DDT, DES, DGKA, DLL1, DNAAF10, DNAJB1, DRG1, DUSP28, DYNLT3, DYSF, E4F1, EGFR, EGR2, EGR3, EIF3D, EMG1, EMILIN2, ENG, EPCAM, ERAP2, ERBIN, ESPL1, ETS1, EXO1, EZH2, F13A1, F2R, F8A3, FABP1, FAM20C, FBL, FBP1, FBXL17, FCGR3B, FEN1, FHOD1, FMR1, FOSB, FOSL1, FSTL1, FUT7, G3BP2, GAB1, GADD45A, GART, GATA3, GFRA2, GMIP, GNA15, GNAI2, GP1BB, GPBAR1, GPR18, GPRC5D, GPX1, GRIN2B, GTF2H1, GTF2IRD2B, H1-10, H2AC16, H2AC25, H2BC5, H3-3A, H3-3B, HCAR3, HEPACAM2, HGS, HKDC1, HLA-A, HLA-DPA1, HLA-DRB1, HMBS, HMGA1, HNF1B, HNRNPK, HNRNPLL, HOXA11, HOXA6, HOXA7, HOXB4, HOXB5, HOXC10, HP, HSCB, HTN1, HYAL3, HYOU1, ICE2, IER3, IFFO1, IFIH1, IFIT1, IFNA5, IFNAR2, IFNG, IFT122, IGFBP3, IGFBP5, IL15, IL1R2, IL1RN, IL21R, IL33, ILK, IMPA1, IMPA2, INPP1, INS, IRAG2, IRAK1BP1, IRF2BP2, IRF3, IRX3, ITGA4, JAML, JMY, JPH2, KATNA1, KCNH3, KCTD16, KIF20A, KIR2DL3, KIR2DS1, KIR2DS4, KIT, KPNA1, KPNA6, KRT31, LAD1, LAMA2, LAMC2, LBR, LBX1, LCMT1, LGALS2, LILRB3, LIN28A, LMNA, LMO2, LSR, LTA, LTB, LTB4R, LY86, LY96, MAD1L1, MAP1B, MAP2K2, MAP3K4, MAP3K7, MAP7D2, MAST3, MATR3, MBD3, MCTS1, MDFIC, MED1, MEF2C, MEN1, METTL1, METTL17, MFAP5, MFSD2A, MGAT4A, MGP, MGST1, MIOX, MME, MMP28, MMP8, MPP1, MRPL35, MRPL53, MS4A2, MSH2, MTFR2, MUS81, MYB, MYL9, MYLK, N4BP2, NAIP, NAT9, NBL1, NBPF14, NCAM1, NCAPD3, NDFIP2, NDUFAB1, NDUFB1, NDUFB10, NDUFB6, NFKBIA, NLRC3, NOG, NPHP3, NR2F2, NR4A2, NR4A3, NRIP3, NUF2, NUP107, NUP37, NUP54, OASL, OLFML3, OR10H3, OR11A1, ORC1, OSM, OTUD5, OVGP1, PAK1, PAQR3, PCDH10, PCLAF, PCOLCE, PDGFA, PDGFD, PDGFRA, PFKL, PHF10, PIK3C3, PIK3CG, PIK3R5, PISD, PLAU, PLCB1, PLCB2, PLCXD2, PLEK, PLEKHB1, PLEKHF1, PLK4, PLPP6, PLSCR1, PNP, PNRC2, POLD1, POLE3, POLR3F, PRC1, PRKCB, PRKCD, PRMT2, PRNP, PRPF18, PRR15L, PRUNE1, PSMA3, PSMB10, PSMB8, PSMD12, PSTPIP1, PTGS1, PTGS2, PTK2B, PTPN6, PTPRK, RAB11FIP4, RAE1, RALY, RAN, RASGEF1A, RB1, RBM12B, RBM45, RFX4, RGL4, RHBDD1, RHCE, RHOG, RNF111, RNF186, RNF43, ROCK1, ROGDI, RORA, RPL17, RPS23, RPS6KA3, RSRP1, RTN3, RUBCNL, RXRA, RXYLT1, SAMD4A, SAMD9L, SARS2, SCD, SCFD1, SCRIB, SECTM1, SEMA4D, SERPINB9, SFR1, SGMS2, SGSM3, SH2D1A, SH3BGRL2, SH3TC1, SHTN1, SIGLEC11, SIPA1, SIRAL2, SLC17A1, SLC22A2, SLC24A4, SLC25A34, SLC25A38, SLC28A1, SLC31A2, SLC3A1, SLC4A7, SLC7A8, SMIM29, SNN, SNRPG, SOCS2, SOX15, SOX9, SPIB, SPIDR, SPTB, SREK1, SRF, SRP9, SS18L1, SSTR2, ST3GAL6, ST6GAL1, STAG2, STX5, SUCNR1, SULT1B1, SUV39H1, SUZ12, SYNE2, SYNJ2, TADA3, TAF5, TBC1D2, TCEA3, TEK, TFF3, TFPI, TGFA, TGFB1, THBD, THBS1, TJP3, TLK1, TLR2, TMEM200A, TMEM37, TMEM63A, TMOD1, TMSB4X, TNF, TNFRSF12A, TNFRSF13B, TNR, TOMM34, TOPBP1, TPM4, TPX2, TRHR, TSHR, TSNAX, TSPAN5, TST, TTC9C, TUBB3, TUBGCP3, TXNDC9, TYROBP, UNC93B1, UPB1, USH1C, USP32, VRK3, VSIG10, VSIG4, WLS, YAP1, ZBED5, ZBTB41, ZNF17, ZNF429, ZNF540, ZNF668

Column: mmc4.xlsx-Module_gene_list-V7
Genes (506): ACAP1, ACKR1, ACSL1, ACSL6, ADAM9, ADGRG1, AEBP1, AGXT2, AIM2, AKAP12, AKAP17A, AKT1, ALAS2, ALG6, ALKBH6, ANKH, ANKZF1, APCDD1, APLP2, ARHGAP17, ARHGAP5, ARHGEF10L, ARID4B, ARRB1, ARRB2, ASH2L, ATP8A1, AVIL, BATF3, BCL11B, BCL2, BIVM, BLM, BLOC1S4, BMI1, BMX, BPHL, BRWD3, BST2, C1QB, C1QC, CA1, CACNA2D3, CAD, CALD1, CALR, CAMK1, CAMK4, CARD9, CBX4, CCDC102A, CCDC22, CCL4, CCM2, CCN2, CCNE1, CCR1, CCT4, CD1A, CD22, CD244, CD33, CD37, CD5, CD7, CD70, CD80, CD83, CDC20, CDC25A, CDC34, CDH3, CDKN2D, CEP55, CERT1, CHI3L1, CHRDL1, CHST15, CISH, CLEC5A, CLEC7A, CLIC5, CLINT1, CLK1, CLK2, CLRN3, CLSTN1, CLU, CNTNAP3, COL1A1, COL1A2, COL3A1, COL4A2, COQ10B, CPT1A, CRYBB3, CSF2, CSF2RA, CTRL, CTSD, CTSG, CTSL, CUBN, CXCL9, CXCR1, CXCR2, CYB5B, CYB5D2, CYP3A7, DAG1, DCAF7, DCPH1, DDX17, DEFA5, DENND11, DENND3, DEPDC1B, DGCR8, DGKQ, DMGDH, DNAJB14, DOCK4, DOK3, DPAGT1, DPY19L3, DTX2, DTX3, DYNC1LI1, E2F8, EDNRA, EED, EGR1, EHF, EIF3E, EIF4H, ELAVL3, ELMOD3, ELOF1, ELOVL7, ENOPH1, EPB42, EPCAM, EPS8L1, ERCC6L, EREG, ESPL1, F12, FAAP100, FAM3D, FANCD2, FASLG, FBXO5, FCGR2A, FCGR3A, FCRLA, FES, FKBP11, FOXA3, FOXJ2, FOXO4, FUT7, FZD2, GCH1, GDE1, GDI2, GFI1B, GIMAP1, GLT8D2, GNA15, GNG11, GNG12, GOLPH3, GOLT1B, GORASP1, GP1BB, GRAP2, GRIN2B, GTF2I, GYPA, GZMK, H2AC7, H3C6, HABP4, HDDC3, HDHD5, HLA-DRA, HLA-DRB1, HLA-DRB3, HLA-DRB4, HMOX1, HNF1B, HOMEZ, HOXA10, HOXA4, HOXA5, HOXB5, HSPG2, ICAM1, IFIH1, IFITM1, IFNA10, IFNA4, IFNA7, IGFBP5, IGK, IHH, IKZF3, IL15, IL17RB, IL33, IL6R, ILKAP, IMPA1, IMPDH2, INHBA, IRF8, ITGA4, ITGA5, JMY, JUP, KAT6A, KCNK6, KCNQ1, KIAA0232, KIAA0319L, KIAA0753, KIR2DL1, KIR2DL2, KIR2DS5, KLHL25, KRT23, LAD1, LAG3, LAMA4, LAMTOR1, LARGE1, LPCAT2, LRG1, LRIG2, LRRN3, LY75, LY9, MACROD2, MAF, MAFF, MAN1C1, MAP2K2, MAP3K10, MAPK14, MAX, MBOAT2, MCEMP1, MCFD2, MCM6, MCU, MDFIC, MED23, MEF2C, MEIS1, METTL2A, MFAP4, MGST1, MIIP, MMP9, MNT, MRGPRF, MTHFD1L, MUC3B, MX2, MYBL2, MYG1, MYH14, MYLK, MYO1A, MYOF, NDC80, NDST3, NDUFB2, NDUFS3, NEDD9, NELFA, NELFB, NID2, NINJ1, NLRP3, NPC2, NR2F2, NR4A1, NR4A3, NRAS, NSMCE4A, NUP85, OLAH, OLFM4, OSM, OSMR, OTUD6B, PAIP2, PCSK6, PECAM1, PEX16, PF4, PHACTR4, PIK3C2A, PIK3R3, PIKFYVE, PIP4P2, PITRM1, PKMYT1, PKN1, PKP3, PLAAT2, PLCL2, PLEKHO1, PLXNB2, PNPT1, POLR1B, POLR2E, POMC, POR, PPAT, PPEF2, PPM1K, PPME1, PPOX, PPP1R15A, PRDM1, PRF1, PRKAG2, PRKAR2A, PRKCG, PRKCI, PROK2, PROS1, PRR15L, PSD, PSMA6, PSMD3, PSMG2, PTAFR, PTGDR, PTPRCAP, PTX3, RAB11FIP5, RAB33B, RAD21, RAD9A, RALGDS, RAN, RARA, RASA2, RASSF2, RB1, RBM38, RBM6, RBMX, RECQL, REXO4, RFC5, RGL1, RGS1, RGS19, RHD, RIN2, RNF144A, RNF213, RORA, RPA1, RPL22, RPS10, RPS5, RTCB, RUNX2, RXRA, S100P, S1PR5, SCAND1, SEC11A, SELP, SELPLG, SEMA3C, SERINC5, SERPINE2, SERPINF2, SHLD2, SIGLEC11, SIRT2, SLBP, SLC17A1, SLC22A15, SLC23A2, SLC25A20, SLC26A8, SLC29A1, SLC35A4, SLC35B3, SLC37A3, SLC44A1, SLC4A3, SLC5A6, SLC7A11, SLC7A9, SLX4IP, SNAI2, SNX25, SORT1, SOX8, SP3, SPAG16, SPARC, SPDL1, SPI1, SPOCK3, SPPL2A, SPRY1, SPRY4, SPTB, SRSF6, ST6GALNAC4, ST8SIA4, STAG2, STAT1, STAT3, STIL, STXBP2, SULF2, SWI5, SYNJ1, TAF15, TAP2, TAS2R16, TBC1D8, TCF15, TCHP, TECPR2, TEX2, TFEC, TFF3, TFIP11, THBS1, TIAL1, TIGIT, TIMM9, TIMP2, TLE6, TLN1, TLR10, TLR5, TLR8, TMEM187, TMEM47, TMPO, TMUB1, TMX3, TNF, TNFAIP2, TNFRSF10C, TNFRSF17, TOP1MT, TPM1, TRA, TRAPPC10, TRIM10, TRMT6, TSPAN5, TUBE1, TXNDC9, TYMS, UGGT2, UGT2B17, UHRF1, UNC13D, UNC45A, UPF2, UPF3B, UQCR10, UQCRB, USH1C, USP22, USP33, VAV1, VIPR1, VPS11, VPS8, WDFY2, WDFY3, WDR81, WLS, XPO1, YAP1, YPEL4, ZBTB16, ZBTB40, ZBTB41, ZFAND6, ZNF140, ZNF250, ZNF33B, ZNF367, ZNF410, ZNF485, ZNF519, ZNF84, ZSCAN9, ZWINT, ZYX
